Source: Rummagene, which extracts columns of genes from supplementary tables. Genes are given as human symbols even where the study used another organism, and not in the table's order.

Genes (49): PTEN, DLG2, CDKN2A, ATM, APC, EGFR, BLM, WRN, EP300, FBXW7, MDM2, GAS7, BRCA2, JAK1, CBL, MAP2K4, PTCH1, CDK4, BRCA1, ARID1A, PIK3R1, MLLT3, MYC, CTNND1, ALK, AKT1, ATRX, PDGFRA, CARD11, FANCA, VHL, CCNE1, TP53, BAP1, TSC2, RECQL4, AKT2, PIK3CA, MAML2, COPS3, PDPK1, PRKCA, NF1, MLH1, SMAD4, GNAS, GNAQ, PDGFRB, RB1
Column: v1.xml-Table_2-Genes

Paper: PMC5393957
